Gene lists read by software from the paper's tables and supplementary files (Rummagene). Names were converted to human gene symbols, whatever the organism studied; row order is not kept.

Genes (21): NUDT13, NUDT16, NUDT5, NUDT17, NUDT12, DCP2, NUDT11, NUDT9, NUDT14, NUDT18, NUDT6, NUDT19, NUDT3, NUDT1, NUDT8, NUDT21, NUDT2, NUDT4, NUDT15, NUDT10, NUDT7
Column: 41467_2017_1642_MOESM4_ESM.xlsx-Epistasis_Score_Bins_CCD841-Supplementary_Data_1; 41467_2017_1642_MOESM4_ESM.xlsx-Epistasis_Score_Bins_A549-Supplemental_Table_2; 41467_2017_1642_MOESM4_ESM.xlsx-Epistasis_Score_Bins_MCF7-Supplemental_Table_2; 41467_2017_1642_MOESM4_ESM.xlsx-Epistasis_Score_Bins_SW480-Supplemental_Table_2
Caption: between NUDIX genes. a Genetic interactions between NUDIX genes in the four cell lines, CCD84**1**  Supplementary Data 1

Genes (21): NUDT13, NUDT21, NUDT9, NUDT12, NUDT3, NUDT19, NUDT6, NUDT4, DCP2, NUDT7, NUDT17, NUDT18, NUDT2, NUDT5, NUDT14, NUDT8, NUDT15, NUDT16, NUDT11, NUDT22, NUDT10
Column: 41467_2017_1642_MOESM4_ESM.xlsx-Epistasis_Score_Bins_CCD841-Unnamed_1; 41467_2017_1642_MOESM4_ESM.xlsx-Epistasis_Score_Bins_A549-Unnamed_1; 41467_2017_1642_MOESM4_ESM.xlsx-Epistasis_Score_Bins_MCF7-Unnamed_1; 41467_2017_1642_MOESM4_ESM.xlsx-Epistasis_Score_Bins_SW480-Unnamed_1
Caption: between NUDIX genes. a Genetic interactions between NUDIX genes in the four cell lines, CCD84**1**  Supplementary Data 1

Paper: PMC5688067
